Gene lists read by software from the paper's tables and supplementary files (Rummagene). Names were converted to human gene symbols, whatever the organism studied; row order is not kept.

Genes (11): PTEN BRCA2 BARD1 RAD51C PALB2 MUTYH RAD51D ATM CHEK2 RAD50 BRCA1
Column: jpm-09-00015.nxml--Name_of_Encoded_Protein
Caption: patients. The larger breast cancer specific panels generally include the 17 genes listed in **Table 2**  List of genes typically on large breast cancer-specific testing panelsATMBARD1BRCA1BRCA2BRIP1/FANCJE-CadherinCHK2MRE11A/MRE11MYHNibrin/NBS1NeurofibrominPALB2PTENRAD50RAD51CRAD51DTP53/p53

Paper: PMC6462925
